Paper: PMC4018461
Gene lists read by software from the paper's tables and supplementary files (Rummagene). Names were converted to human gene symbols, whatever the organism studied; row order is not kept.

Column: NIHMS560305-supplement-1.docx-4-Gene
Caption: Network (PFC-VBBN)26 and was obtained from at GEO (GSE21138, sample information and preparation in **Supplementary File**)
Genes (25): ACBD7, GPC5, AMOT, GRAMD1C, TMT1A, SLC1A2, MSI2, GPAM, SLC4A4, SLC39A12, BMPR1B, ATP1A2, GJA1, MID1, MLC1, ACSS3, ADGRV1, ATP13A4, DOCK7, SLC15A2, SLC1A3, SLC25A18, NOTCH2, PREX2, GOLIM4

Column: NIHMS560305-supplement-1.docx-5-Gene
Caption: Network (PFC-VBBN)26 and was obtained from at GEO (GSE21138, sample information and preparation in **Supplementary File**)
Genes (21): ITPR2, IL33, TRAF3IP2, LRIG1, PPFIA1, SLC7A2, ENTREP1, PLOD2, MT1M, MT1X, IL6ST, MT2A, HGF, LPIN1, YAP1, ADGRG1, MGST1, RFX4, CYP4F11, GLIS3, FNDC3B
